Paper: PMC10352311
Source: Rummagene, which extracts columns of genes from supplementary tables. Genes are given as human symbols even where the study used another organism, and not in the table's order.

Column: 43856_2023_329_MOESM9_ESM.xlsx-Table_1-Gene
Caption: drug that are also connected. In total, 533 such cliques are identified (Supplemental Data **7**)  Supplementary Data 7
Genes (187): ACADVL, ACP5, ACTA2, ACTG2, ADA, ADGRG6, ADRA2A, ADRB1, AEBP1, ALDH1A2, ANOS1, AP1S2, AR, ARHGAP29, ARNT2, ASPN, AURKB, AUTS2, BCHE, BGN, BMP2, BMP4, BUB1, C1R, CA2, CBS, CCL2, CD200, CDH1, CDK19, CHN1, CHRM3, CITED2, COG7, COL11A1, COL2A1, COL5A2, COL6A2, COQ8A, CPE, CRABP1, CRISPLD2, CSGALNACT1, CSTA, CTSD, DEGS1, DHCR24, DHCR7, DNAJC12, DSP, DUSP6, EBP, EDN1, EEF1A2, EIF2S3, EIF5, EIF5A, ELN, EMX2, ERBB3, F5, FBLN5, FBN2, FDFT1, FGF13, FGFR1, FGFR3, FLNA, FOLR1, FOXC1, FOXF1, GATA6, GHR, GJA1, GLUL, GNAS, GPC3, GRIA2, HPGD, HSPB8, HYOU1, IARS2, IDH1, IDH2, IFNG, JAG1, KCNJ2, KIF14, KIF20A, KRAS, KRT14, KRT17, KRT6A, KYNU, LMNB1, LOX, MAFB, MAMLD1, MARCKSL1, MBOAT7, MCOLN1, MECOM, MEF2C, MEIS2, MGP, MID1, MMP2, MMP9, MRPS16, MSX1, MTHFD2, MUC5B, MYLK, NDNF, NDRG1, NEFH, NEU1, NNMT, NOTCH1, NOTCH2, NR2F2, NSDHL, NTRK2, NUP37, NXN, ODC1, PAPSS2, PBX1, PCNA, PDGFRA, PHGDH, PKP1, PLCB3, PLN, PNKP, PODXL, PPARG, PPP3CA, PSAP, PSAT1, PTHLH, PUF60, RAD51C, RBP4, RCAN1, RELN, RERE, RET, RPL10, RTN2, SACS, SC5D, SERPINB2, SERPINB5, SHMT2, SIK1, SLC26A2, SLC2A10, SLC37A4, SLC39A14, SLC3A1, SLC6A8, SLPI, SMAD3, SMC1A, SMS, SNAP25, SNRPB, SOX11, SOX9, SPRY4, STUB1, SYT1, TARS1, TAS2R30, TBX3, TGFBR2, TGIF1, TTN, TUBA1A, UBE2A, USP7, VAV3, WT1, ZBTB18, ZMYM2, ZNF423
